Gene lists read by software from the paper's tables and supplementary files (Rummagene). Names were converted to human gene symbols, whatever the organism studied; row order is not kept.

Genes (5): PRIM1 PSMD8 TPPP3 JUN TP63
Column: CAS-108-795-s001.docx-0-Spot_ID
Caption: confirmed to be more highly expressed in tumor tissues than in normal tissues (Table **S1**)  Table S1. Mass spectrometric identification of pancreatic proteins  Click here for additional data file

Paper: PMC5406537
